Source: Rummagene, which extracts columns of genes from supplementary tables. Genes are given as human symbols even where the study used another organism, and not in the table's order.

Genes (166): RHBDD1 ZNF776 ABHD14B ALKBH3 TIPARP GLB1 SELP CBX7 CSNK1D NCAN KDM3A BIRC2 BCCIP GNAS CXCL16 RASSF4 CD79A GALC DDAH2 TNFRSF13C KLHL35 IPO8 CCDC88B CLEC3B BAZ2A LTBP3 CRADD CHST3 PLD6 LAG3 LGALS1 MBNL1 UBE2V1 DOLPP1 KPNA1 ELP6 CYFIP1 CELF6 TNFSF13B MZB1 EIF3M E2F2 PSME3IP1 ZBTB5 NAE1 PUM3 DDR1 KLF2 GOLM2 WFS1 AFF1 HTRA2 TBC1D23 VPS26B RPL31 EVA1C MRPL38 MYBPC3 ATPAF1 MN1 SLC14A1 ZMYND8 SLC66A2 OSCAR POMC NT5DC3 IER2 TANGO2 COL8A2 PPP1R14A PPP1R16B PTGER2 NLRP8 FES TYMP DNASE2 ARHGEF18 PPP1R12C TXNDC15 SOAT1 NDUFS5 P3H1 ELAC2 ST3GAL4 DRAP1 PPP1R35 PDE4C ADHFE1 TEX264 CCNF SMIM19 DPP8 PRPF8 NAT10 VPS18 RASSF5 ZBTB16 HMG20B CFAP20 AGBL5 EDARADD LUC7L2 SFMBT1 COA1 TMEM121B RAPGEF1 GRWD1 FXN CEBPD MAP3K5 EPHX2 FAM50B NAA60 ACOX1 YPEL1 ZNF438 CD164 SPG11 SEC31A FGF18 B3GALT6 RXRA NOP2 PDK4 FBXO28 UCKL1 PLK1 USP10 CRAMP1 ALOX12 ACCS ITGA2B NRDE2 CHI3L2 AIG1 MLLT6 CCDC117 ABTB1 MAPKAP1 SCAP PRRC1 SLCO3A1 PAPOLG CEP41 MPI SSRP1 GLO1 SNRPB2 PDCD6IP BTBD7 IL6ST PDLIM5 ACAP2 FAM241B FEM1C NAXE SNX8 MGAT5 SLC16A6 QNG1 KCTD18 ALDH3B1 GPR68 MRPS21 SEC61G RPS6KL1
Column: 13059_2015_828_MOESM2_ESM.xlsx-Epigenetic_clock_CpG_lists_Exp-Closest_TSS_gene_name

Genes (311): BIRC2 DEFB127 SYNE1 SSRP1 MUC17 LTK TJP1 SMARCAD1 CIB2 ANXA9 RXRA E2F2 SCD5 CBX7 CCDC117 CHST3 DNAJB13 GNAS VGF EIF3M PPP1R17 NHLRC1 SLC28A2 ALDH3B1 SPATA18 AFF1 CA3 NDUFA13 RASSF5 LZTFL1 ALKBH3 CHAF1B NAT10 GPR25 QNG1 PDLIM5 NLRP8 AIG1 CAPZB KHDRBS2 SLC22A13 HOXB4 PLK2 FXN IER2 CCL27 PTPRK TYMP NTSR2 LUC7L2 RPL31 ZNF551 SELP SEC61G CRAMP1 TNFSF13B TEKTL1 COL8A2 AGBL5 ACOT11 C9orf85 SLC66A2 TYW5 MYBPC3 TMEM234 CRADD ITGA2B DNASE2 CCDC198 TRIP10 LARP6 FOXE3 YPEL1 UCKL1 COLEC10 ARL10 CDH1 SNX9 TOM1L1 NR2F2 DOLPP1 WFS1 PRKG1 ABTB1 ESYT3 ELP6 BIK REEP1 FAM241B PSME3IP1 HCRTR1 LAG3 PGLYRP2 ACCS PTH2 ZMYND8 CEMIP KLF2 SLC14A1 GRIN2C CYP2E1 THUMPD3 RIPPLY3 TNFRSF13C DGKI TRMT9B MAPKAP1 TNP1 CD79A KLK13 CCR10 USP10 NOP2 PLD6 SLC20A2 PDCD6IP CSPG5 FURIN RFC3 JPH3 DKK3 POMC PTGER2 BNC1 DPP8 GRIA2 STRA6 TBC1D23 CLCN2 KCNC4 PAPOLG ZNF287 A1BG NAA60 TFAP2E GLO1 KRT33B HSD17B14 DST FAM3C FZD9 NCAN PPP1R16B ADAD2 CCDC78 TUBB2B MRPL38 TMEM121B DOK7 ATPAF1 IL6ST TBATA OSBPL10 ERG PIPOX ZNF804B ARSG MLLT6 SPG11 TMEM263 NDUFA3 ACAP2 ST3GAL4 FBXO28 MRPS21 PRDM12 HMG20B ZBTB5 GAP43 PEDS1-UBE2V1 NDUFS5 LAMA3 SFMBT1 CD164 EPHX2 ZNF438 BCO1 TEX264 NRDE2 CASKIN2 KLF14 CLOCK MPI AKT3 EVA1C TXNDC15 MAP3K5 B3GALT6 CLEC3B NAE1 PITPNM3 CSNK1D CD274 MGP LTBP3 COA1 AUP1 BCCIP NOX4 PDZD9 HR MN1 NINL PATE1 SCAP RAPGEF1 FAM50B PPP1R12C KRT20 CFAP20 PPP1R14A MYOZ1 GALR1 GOLM2 VPS18 MCAM NPR3 STON1-GTF2A1L BTBD7 ZNF559-ZNF177 PEG10 ABHD14A-ACY1 ZNF70 CDCA2 VPS26B PDK4 DIRAS3 ENPP2 KCNC2 BBS5 CENPF GABRA4 IL36RN CXCL16 CATSPERG KCTD18 PAWR PPP1R35 PRKG2 IPO8 MZB1 TCF15 GPR15LG NT5DC3 PRRC1 SEC31A LGALS1 FEM1C TLCD4-RWDD3 DNAAF1 LOXL2 PRR22 PLK1 CXADR CCDC185 NHERF2 GJD4 CEP41 SNRPB2 CCSER1 PDE4C KPNA1 RHBDD1 GPR68 TANGO2 PUM3 CELF6 DRAP1 PRPF8 CYFIP1 DAW1 NEK11 SDC2 GRWD1 SOAT1 GALC FGF18 KDM3A ZNF219 PRKAA2 ARHGEF25 CCL7 P3H1 HOXB8 SNX8 LYPD5 DOCK9 C8G SLC36A2 CEBPD ZHX1 KLHL35 ABHD14B RASSF4 RPS6KL1 P2RX6 CCNF SCGN HRC ADHFE1 LGI3 ELAC2 DEPDC1 PDGFB CHI3L2 GLB1 BAZ2A TIMM17A EDARADD SFRP1 NAXE
Column: 13059_2015_828_MOESM1_ESM.xlsx-Suppl_1-Gene_symbol

Paper: PMC4699359
